Paper: PMC10853792
Source: Rummagene, which extracts columns of genes from supplementary tables. Genes are given as human symbols even where the study used another organism, and not in the table's order.

Column: gkad1184_supplemental_file.pdf-1-symbol
Genes (13): CXCL10, CCL7, CCL5, CX3CL1, CCL2, CCL3, CCL3L1, CCL8, CXCL8, CXCL11, CCL13, CXCL9, CCL4
